Gene lists read by software from the paper's tables and supplementary files (Rummagene). Names were converted to human gene symbols, whatever the organism studied; row order is not kept.

Genes (166): ACTRT3 ADAM30 ADAMTS3 ADCK1 ADK AIFM3 AP3M1 APTX ARHGAP31 ARHGEF12 ARHGEF3 ATG14 ATP6V1D BCL6 CABS1 CATSPERT CCDC39 CCDC74B CD274 CETN2 CHCHD10 CHST7 CIDEB CMAS COL3A1 COL5A2 CPA2 CRKL CRPPA CRYBG3 CSN3 CTNNA2 CTNNA3 DCC DCK DHRS1 DNAJB4 DOCK2 DOCK8 DRG1 EIF2S1 EIF3H EIF4ENIF1 EPGN ETNK1 FAM120A FAM120C FANCL FBXO34 FMN1 FNDC3B FOCAD FUBP1 GLRB GMFG GRIA2 HIC2 HIF3A INPP4B INSL6 IRAK3 JAK2 KDM2A L2HGDH LEKR1 LEMD3 LRFN1 LRRC34 LTB4R2 LZTR1 MAGI2 MAP3K12 MAP4K5 MAPK1 MBNL1 MECOM METTL4 MIA2 MLLT3 MMP11 MRPL42 MSRB3 MSTN MTHFD2L MYNN NEO1 NEXN NOP9 NR0B1 NSDHL ODAM P2RX6 PCBP2 PCDH9 PDE4D PDK3 PGLYRP1 PI4KA PIK3C2G PLEK2 PLGRKT PPIL2 PPM1F PRKACB PRR13 PRR14L PSMD14 PTPRD RABGAP1L RAI2 RB1 REG4 RERE REV3L RLN2 RUFY3 SAMD4B SCAPER SCML4 SDF2L1 SEC63 SERPIND1 SETBP1 SFI1 SIPA1L1 SLC25A13 SLC4A4 SLC5A1 SLC7A13 SLC9A7 SLCO1B3 SLCO1C1 SMAD1 SMARCB1 SMIM10L1 SMPD4 SNAP29 SNX19 SORD SOS2 SPIDR SSMEM1 STRADB SUMF1 TARBP2 TBR1 TBX18 THAP7 TMEM191C TMEM209 TMEM212 TMEM39A TOP3B TRAK2 TTC17 UBE2N USP3 VLDLR VPREB3 VPS13C WASL WNK3 YPEL1 ZNF185 ZNF407 ZNF70
Column: DataSheet1.DOCX-5-Genename
Caption: Click here for additional data file

Paper: PMC9618877
